Paper: PMC7288418
Gene lists read by software from the paper's tables and supplementary files (Rummagene). Names were converted to human gene symbols, whatever the organism studied; row order is not kept.

Column: 12935_2020_Article_1324.nxml--Gene_name
Caption: of Cytoscape v-3.7.2 to visualize the regulatory protein–protein network constructed using STRING v-11.0 (Fig. **4**)  Prognostic values of five candidate hub genes in ovarian serous cystadenocarcinoma using Kaplan–Meier plotterEGFRPTENSIRT1RELACREB1
Genes (10): PTEN, HRAS, SIRT1, CREB1, KRAS, MYC, TP53, TNF, EGFR, RELA

Column: 12935_2020_Article_1324.nxml--Gene_names
Genes (5): SIRT1, PTEN, EGFR, RELA, CREB1
